Source: Rummagene, which extracts columns of genes from supplementary tables. Genes are given as human symbols even where the study used another organism, and not in the table's order.

Genes (34): ANK2 CELF1 KCNB1 KCNMA1 RALGAPB MEIS2 PSMD11 NAA25 ATG13 GRIN2B KMT5B DIP2A DYRK1A TCF7L2 HAPSTR1 ACVR2A NRXN3 TNPO3 TBL1XR1 SKI SHANK2 PHF12 PLXNA1 CAPRIN1 CYFIP2 DLG4 KDM5B SYK TCF4 PBX1 CHD2 ZBTB20 FAM120A TBR1
Column: 41380_2024_2479_MOESM7_ESM.xlsx-S5b_185_ASD_exome_genes-Unnamed_3

Genes (33): UBR5 CYFIP2 ZMYM2 PRR12 ZNF292 SMARCA2 USP49 KMT2C KCNB1 MYO18A SHANK3 MYT1L CTNNA2 CAPRIN1 ATG13 MEF2C TAOK1 FBXO11 ACLY DYNC1H1 FAM120A CELF1 DPYSL2 GIGYF1 PBX1 PHF12 MED13 PRDM16 HAPSTR1 ZBTB20 MRFAP1 SYT1 CHD2
Column: 41380_2024_2479_MOESM7_ESM.xlsx-S5b_185_ASD_exome_genes-Unnamed_4

Genes (26): CAMTA2 DIP2C PIK3CA YWHAG CGREF1 SRPRA APBB1 TCF4 PHF2 DYNC1H1 EFTUD2 GIGYF1 HAPSTR1 CASKIN1 KMT2C GABBR2 PBX1 CHD3 MBD5 CTCF IRF2BPL TSC1 BRSK2 WAC NIPBL VEZF1
Column: 41380_2024_2479_MOESM7_ESM.xlsx-S5b_185_ASD_exome_genes-Unnamed_5

Genes (23): NAA25 RAI1 CACNA1D GABRB3 NAA15 KMT5B NIPBL ACLY CELF1 DYNC1H1 KCNB1 KCNQ3 FOXP1 CASKIN1 AHDC1 MAPK8IP3 DIP2C MRFAP1 FAM120A CSNK2A1 ACVR2A DIP2A PRR12
Column: 41380_2024_2479_MOESM7_ESM.xlsx-S5b_185_ASD_exome_genes-Unnamed_6

Genes (10): XPO1 CTCF UBR1 AGO4 TSC1 TRAF2 DEDD AP2S1 CHD2 H3-3A
Column: 41380_2024_2479_MOESM7_ESM.xlsx-S5b_185_ASD_exome_genes-Unnamed_7

Genes (12): CDK13 APBB1 CHD3 DIP2C NCKAP1 SIN3A AUTS2 PSMD11 KCNB1 SPAST KCNMA1 RFX3
Column: 41380_2024_2479_MOESM7_ESM.xlsx-S5b_185_ASD_exome_genes-Unnamed_8

Genes (11): TSC1 WAC MEIS2 MRFAP1 SLC6A1 SPEN GABRB3 ZNF292 CAPRIN1 NACC1 PACS1
Column: 41380_2024_2479_MOESM7_ESM.xlsx-S5b_185_ASD_exome_genes-Unnamed_9

Genes (8): FOXP1 UBR1 KIF1B MED13L NRXN3 ATG9B PBX1 NRXN1
Column: 41380_2024_2479_MOESM7_ESM.xlsx-S5b_185_ASD_exome_genes-Unnamed_10

Genes (6): SHANK2 H3-3A SPAST MAPK8IP3 HDAC4 RFX3
Column: 41380_2024_2479_MOESM7_ESM.xlsx-S5b_185_ASD_exome_genes-Unnamed_11

Genes (5): SKI HAPSTR1 TLE4 MRFAP1 TBL1XR1
Column: 41380_2024_2479_MOESM7_ESM.xlsx-S5b_185_ASD_exome_genes-Unnamed_12

Genes (5): CAMTA2 MBD5 MRFAP1 ASH1L CTCF
Column: 41380_2024_2479_MOESM7_ESM.xlsx-S5b_185_ASD_exome_genes-Unnamed_13

Paper: PMC11420081
